Paper: PMC4631613
Gene lists read by software from the paper's tables and supplementary files (Rummagene). Names were converted to human gene symbols, whatever the organism studied; row order is not kept.

Column: NIHMS667792-supplement-1.docx-3-Gene
Caption: a defect affecting megakaryocytic-erythroid precursors. Hematocrit and other hematologic indexes are within normal ranges (**Supplementary Table 1**)
Genes (17): PRRC2B, ARHGAP45, EPOR, KCNQ5, PCNX1, MED24, VPS13D, ZPR1, STAG2, DBF4B, ATF7IP, JAZF1, MKI67, MAP4K3, ANKRD12, RARRES2, SBF1
